Paper: PMC10772578
Source: Rummagene, which extracts columns of genes from supplementary tables. Genes are given as human symbols even where the study used another organism, and not in the table's order.

Column: mmc4.xlsx-Sup_table_3-Supplementary_table_3_Apoptotic_genes_list_from_the_Deathbase_database_http_deathbase_org_Related_to_Figure_3; mmc5.xlsx-Sup_table_4-Supplementary_table_4_Differential_gene_expression_analysis_of_apoptotic_genes_in_cohorts_1_to_5_Related_to_Figure_3
Caption: Ensembl Variant Effect Predictor (VEP, v.108.1). Another Python custom script was used to produce **Table S3**  Table S3. Apoptotic genes list from the Deathbase database (http://deathbase.org/), related to Figure 3
Genes (86): AIF1, AK2, ANP32A, ANXA1, APAF1, ARC, AVEN, BAD, BAK1, BAX, BBC3, BCL2, BCL2A1, BCL2L1, BCL2L10, BCL2L11, BCL2L12, BCL2L13, BCL2L14, BCL2L2, BID, BIK, BIRC2, BIRC3, BIRC5, BMF, BNIP3, BNIP3L, BOK, CALR, CASP1, CASP10, CASP12, CASP14, CASP2, CASP3, CASP4, CASP5, CASP6, CASP7, CASP8, CASP9, CFLAR, CRADD, CSE1L, CYCS, CYLD, DIABLO, ENDOG, FADD, FAS, FASLG, GAPDH, GZMB, HRK, HTRA2, ICAM3, LRP1, MALT1, MAPK8, MCL1, MOAP1, NAIP, NLRP1, NLRP3, OPA1, PIDD1, PMAIP1, PYCARD, RIPK1, RIPK3, SH3GLB1, TNF, TNFRSF10A, TNFRSF10B, TNFRSF10C, TNFRSF10D, TNFRSF1A, TNFRSF1B, TNFSF10, TP53, TRADD, TRAF1, TRAF2, XAF1, XIAP
